Paper: PMC11609684
Source: Rummagene, which extracts columns of genes from supplementary tables. Genes are given as human symbols even where the study used another organism, and not in the table's order.

Column: mmc1.pdf-0-Table_S1_Primer_list
Genes (26): AFP, CCNA1, DNMT3B, DNMT3L, DUXA, EOMES, FOXA1, GATA4, HAND1, HEY1, IL6R, KHDC3L, KLF17, LEUTX, MYC, NANOG, OTX2, PAX6, POU5F1, PRDM14, SOX1, SOX17, SOX2, TBXT, TRIM43B, ZSCAN4
